Paper: PMC8399567
Source: Rummagene, which extracts columns of genes from supplementary tables. Genes are given as human symbols even where the study used another organism, and not in the table's order.

Column: life-11-00768.nxml--Substrate
Caption: approaches of methyl-arginine identification have expanded the number of PRMT7 substrates beyond histone proteins (**Table 1**)  Selected PRMT7 substrates in cellsDVL3EIF2S1 (EIF2 alpha)G3BP2GLI2Histone H4, H2AHNRNPA1HSP70NALCNMAVSMRPS23P38MAPKPRMT7
Genes (9): DVL3, G3BP2, GLI2, HNRNPA1, HSPA1A, MAVS, MRPS23, NALCN, PRMT7
